Paper: PMC5406033
Gene lists read by software from the paper's tables and supplementary files (Rummagene). Names were converted to human gene symbols, whatever the organism studied; row order is not kept.

Column: pone.0176530.s003.docx-0-Genes
Caption: identified a set of 310 haplotype blocks. The 310 haplotype blocks included 130 genes (**S1 Table**)  Candidate regions that contained genes in the HapMap2 data.The regions are listed by the t-statistic score assigned by our pipeline. Only the regions that contained genes are shown.(DOCX)  Click here for additional data file
Genes (96): ADRA1A, PPP1R9A, SGCZ, EML4, NELL1, COL28A1, RBM28, ARNT2, CLEC1A, SMARCB1, GPC5, PDHX, ACTN1, TBC1D22A, CACNA2D2, NT5DC1, PARD3, FSTL1, CEP128, GRIK1, PTPRT, SOX6, FRMD4A, CADM2, DLG2, ABCA9, CASQ2, AIG1, GNAI1, ACADM, BRAF, GORAB, MTHFD1, AVEN, SLC24A3, CLSTN2, AHRR, TTC7A, SLC4A4, IL10, SCNN1A, MAD1L1, ATP8B4, JAM2, DISP3, DOCK5, EFCAB6, HSD17B4, MBIP, SSH2, NEO1, GRID2, LIN7A, SYNJ2BP, SLC22A9, OTUD7A, PCDH9, CHRNB4, PTPRJ, DCC, CCDC171, GPR158, GRIK2, ESR1, MICAL2, GADL1, MEGF11, KCNK1, REEP5, NDUFS6, AP5M1, NDUFA8, PRKCH, GSK3B, ZNF169, FAM187B, ROR1, EP400, GLP2R, SYNE2, FAM120B, RPS6KA2, HNRNPM, MPPED2, MARK1, LAMA3, APC, SMYD3, TCERG1, DCHS2, MYLK, BTBD9, PIP5K1B, JAK1, SLC5A12, SPIC
